Source: Rummagene, which extracts columns of genes from supplementary tables. Genes are given as human symbols even where the study used another organism, and not in the table's order.

Genes (8): ALAD, ALAS1, CPOX, FECH, HMBS, PPOX, UROD, UROS
Column: fgene-09-00019.nxml--Abbreviation
Caption: Table **2**  Rhodnius prolixus genes encoding heme synthesis pathway enzymesALASALADPBGDUROSURODCPOXPPOFECH

Paper: PMC5801409
